Gene lists read by software from the paper's tables and supplementary files (Rummagene). Names were converted to human gene symbols, whatever the organism studied; row order is not kept.

Genes (10): F5, F11, F9, F8, F3, F10, ATP5PF, F12, F2, F7
Column: 41598_2025_Article_21629.nxml-Table_4-Function

Paper: PMC12559381
